Source: Rummagene, which extracts columns of genes from supplementary tables. Genes are given as human symbols even where the study used another organism, and not in the table's order.

Genes (34): ESRRG, LAG3, SYCP2, PLPPR3, TTC21B, NCOA3, DDAH2, LPCAT4, CPAMD8, DPYSL3, MMD, SRPK1, NTSR1, CFAP251, RIPOR2, NKAIN3, STS, HS3ST1, ASB13, ST3GAL6, TTC39B, CKMT1B, CACNA1H, SOCS5, L2HGDH, CCDC90B, RADX, HES1, SLC4A8, PEA15, PRKCD, UPP1, SLC25A12, GPLD1
Column: 42003_2025_8212_MOESM2_ESM.pdf-0-Unnamed_1

Genes (39): ATP2B4, SV2A, STUM, OST4, VPS36, NR1D2, KLHDC8B, KDM7A, CNOT6L, FANCI, PCSK5, WDR86, ZNF385B, SCAND3, DCBLD2, H2BC12, MTRF1, GABRA5, GLS2, PCDH17, DMKN, BID, LUZP1, SEMA7A, STARD5, SPTSSB, PPP3CC, KCNAB3, TRMT9B, DENND1B, TG, ALDH1A3, GPM6B, LSM3, PRIM1, SLA, HIVEP2, CDH7, SPAG4
Column: 42003_2025_8212_MOESM2_ESM.pdf-0-Unnamed_3

Genes (41): KBTBD3, TFB2M, RAD54B, LIX1, CREM, C2CD4C, CD63, MID2, KCNN3, MIX23, SMARCD3, TMEM200A, PIK3CA, PRSS35, AHI1, TFAM, SARNP, SCN1B, RORA, SCN1A, GPCPD1, GABARAP, IFNLR1, ENTPD4, KLF9, TRMT61B, CASP8AP2, IDE, RPGR, THAP10, FASTKD1, NKAIN4, GPAT3, TNFRSF25, FRAT1, OSBPL6, DCUN1D2, HEBP1, SST, ANK1, TMEM263
Column: 42003_2025_8212_MOESM2_ESM.pdf-1-PDIK1L

Genes (42): RHOC, MBOAT2, ANKH, ZNF284, BIRC3, TMEFF2, SIRT4, MBNL3, FAM181A, SUSD1, CXCR4, C9orf72, CKS1B, UCHL5, CEP192, RASGEF1C, TIFA, DCPH1, SLIT1, LUZP2, INTS8, LRRC49, LRPPRC, CCDC47, SCRT1, PPARGC1A, TAF4B, MYL12B, DNAJC4, SMC2, PANX2, GNG2, METTL24, CPSF1, ZBTB1, XKR6, OSBP2, ELOVL4, SERTAD4, ZYX, PTGR3, TUBB6
Column: 42003_2025_8212_MOESM2_ESM.pdf-1-TRIM37

Genes (12): ICA1, NKAIN2, FNDC5, DEFB131A, EML6, FKBP1A, FAM43A, GFM1, GARIN1B, NDRG3, BBS7, TBC1D30
Column: 42003_2025_8212_MOESM2_ESM.pdf-2-SLITRK3

Genes (12): HSPA4L, AMIGO2, TIGD3, TMED10, TCEA3, FAM229B, NUDT11, SIL1, RNF113A, RFX5, RUNDC3B, FOCAD
Column: 42003_2025_8212_MOESM2_ESM.pdf-2-MTPAP

Paper: PMC12095785
